Paper: PMC7909950
Gene lists read by software from the paper's tables and supplementary files (Rummagene). Names were converted to human gene symbols, whatever the organism studied; row order is not kept.

Column: elife-59399-fig2-data1.xlsx-E-Chamber_ID
Caption: Requirement of 5-HT2A in the dietary choice effects
Genes (6): C2, C3, C4A, C5, C6, C7
